Paper: PMC13559577
Gene lists read by software from the paper's tables and supplementary files (Rummagene). Names were converted to human gene symbols, whatever the organism studied; row order is not kept.

Column: v1.xml-Table_1-Study_of_FGFR_subtype
Genes (5): FGFR1 FGFR2 FGFR3 FGFR4 FGFRL1
